Gene lists read by software from the paper's tables and supplementary files (Rummagene). Names were converted to human gene symbols, whatever the organism studied; row order is not kept.

Genes (9): ABCB11, ABCB4, ATP8B1, KIF12, MYO5B, NR1H4, SLC51A, TJP2, USP53
Column: cancers-14-03421.nxml--Gene
Caption: HCC was found in the explanted liver of a boy with BSEP deficiency (in **Table 2**)  Cases described in PubMed of HBCs associated with mutations in cholestasis-related genesABCB11ABCB4TJP2TJP2 NM_001170416.1JAG1NOTCH2SLC25A13HNF1B

Genes (7): ABCB11, ABCB4, ATP8B1, KIF12, MYO5B, NR1H4, TJP2
Column: cancers-14-03421.nxml--Protein

Paper: PMC9322180
